Paper: PMC2664657
Source: Rummagene, which extracts columns of genes from supplementary tables. Genes are given as human symbols even where the study used another organism, and not in the table's order.

Column: emboj200973s2.doc-1-Gene
Caption: Supplementary Information
Genes (35): ASIC2, ASIC3, ASIC4, MCOLN1, MCOLN2, MCOLN3, PKD1, PKD1L1, PKD1L2, PKD1L3, PKD2, PKD2L1, PKD2L2, PKDREJ, TRPA1, TRPC1, TRPC3, TRPC4, TRPC5, TRPC6, TRPC7, TRPM1, TRPM2, TRPM3, TRPM4, TRPM5, TRPM6, TRPM7, TRPM8, TRPV1, TRPV2, TRPV3, TRPV4, TRPV5, TRPV6
